Paper: PMC3575824
Gene lists read by software from the paper's tables and supplementary files (Rummagene). Names were converted to human gene symbols, whatever the organism studied; row order is not kept.

Column: supp_gks1356_nar-02876-h-2012-File008.xlsx-Supplementary_Table_S8-Supplementary_Table_S8_CpG_analysis_for_TALEN_target_sites_from_Reyon_et_al_2012_reference_41
Caption: Supplementary Data
Genes (96): ABL1 AKT2 ALK APC ATM AXIN2 BAX BCL6 BMPR1A BRCA1 BRCA2 CBX3 CBX8 CCND1 CDC73 CDH1 CDK4 CHD4 CHD7 CTNNB1 CYLD DDB2 ERCC2 ERCC5 EWSR1 EXT1 EXT2 EZH2 FANCA FANCC FANCE FANCF FANCG FES FGFR1 FH FLCN FLT3 FLT4 FOXO1 FOXO3 GLI1 HDAC1 HDAC2 HDAC6 HMGA2 HOXA13 HOXA9 HOXC13 HOXD11 HOXD13 JAK2 KIT KRAS MAP2K4 MDM2 MET MLH1 MSH2 MUTYH MYC MYCL MYCN NBN NCOR1 NCOR2 NTRK1 PDGFRA PDGFRB PHF8 PMS2 PTCH1 PTEN RARA RBBP5 RECQL4 REST RET RNF2 RUNX1 SDHB SDHC SDHD SETDB1 SIRT6 SMAD2 SS18 SUZ12 TFE3 TGFBR2 TLX3 TP53 TSC2 VHL XPA XPC
